Paper: PMC9340219
Gene lists read by software from the paper's tables and supplementary files (Rummagene). Names were converted to human gene symbols, whatever the organism studied; row order is not kept.

Column: fpubh-10-863671.nxml--Unnamed_0
Caption: of the measured variables. The final factors and their representative meanings are shown in **Table 3**  Final factors from factor analysis and their representationF1F2F3F4F5F6F7
Genes (5): ATP5PF F2 F3 F5 F7
